Gene lists read by software from the paper's tables and supplementary files (Rummagene). Names were converted to human gene symbols, whatever the organism studied; row order is not kept.

Genes (171): HSD3B1, DDX46, CALML5, PSMF1, MYOF, WNT2B, TNS1, DNAJB2, CPE, ASAH1, SCAF1, CROCC, ASCL2, DAG1, RNASE1, MAP3K1, NEBL, BEX2, MSX2, SLC38A6, IRF8, INPP5F, TRIT1, TRIB3, SST, BCAT1, KAT6B, GPD2, PADI2, SLC1A4, SH3KBP1, ZMIZ1, ATF3, TTC39A, HAP1, KLK10, SYT4, TUBB2B, APP, REST, FAM120A, SLC38A5, NBEAL2, DUSP26, SEMA3C, BCL9L, FAM221A, SLC7A11, BAG3, TUFT1, SUSD1, WDSUB1, SLC35G1, ACAD10, LRP2, GJB4, SNAP91, GDF15, GHITM, FXYD4, CPAMD8, DSE, PDLIM4, SLC39A2, RENBP, MT1E, ZC3HC1, LCP1, SHISA4, TPM2, PDGFRA, MYLK, SGPP1, FCHSD2, DEF6, HSPG2, TMEM135, SLC9A3, LUM, DCBLD2, IL34, JOSD1, TMEM161A, TET1, BHLHA15, MAPK4, OXCT1, TMEM178B, LCK, RTL1, FAM20C, AASS, DLC1, ANO6, URAD, PLEC, GUCA2A, ARHGAP45, S100A4, KMT2A, PLA2R1, CALB1, RASSF1, PHGDH, TFCP2L1, NUB1, TMEM150B, RYBP, SLC36A2, STX3, TMEM154, PTPRJ, MGAT4A, EVPL, N4BP2L1, S100A3, GLB1, MUC13, RRAGD, GALK2, PRAG1, UBR4, ARHGEF6, FN1, SLC10A1, KCTD11, ERC1, TBX3, ACTA1, SALL4, TRIP6, CFAP119, KREMEN1, MT2A, SLC31A2, PSPH, ARHGEF2, SHTN1, SEC14L1, TAGLN, CAMK2G, FZD5, BICRAL, MAL2, CHAC1, MFSD1, GNS, HMOX1, SERPING1, MAML2, ENPP3, UCP2, HERC2, GBA1, TMEM250, PRP4K, DXO, SPOCK2, ABCA1, KPNA7, ACTA2, KIF13B, AKR1B1, SLC4A3, CYP2J2, RASGRF2, NPPB, BHLHE40, KCNG3, GLIPR2, ENTPD1
Column: 40104_2024_997_MOESM1_ESM.xlsx-Table_S2-Unnamed_1

Paper: PMC10905895
